Gene lists read by software from the paper's tables and supplementary files (Rummagene). Names were converted to human gene symbols, whatever the organism studied; row order is not kept.

Genes (6): C2, C3, C4A, C5, C6, C7
Column: v1.xml-Table_2-Pt

Paper: PMC3074948
